Paper: PMC7580001 (part 9 of 9)
Gene lists read by software from the paper's tables and supplementary files (Rummagene). Names were converted to human gene symbols, whatever the organism studied; row order is not kept.

Column: 12920_2020_777_MOESM8_ESM.xlsx-IDC_HotNet2_SNV_input-Unnamed_489
Genes (8): PCYT2 FURIN INSR DSG4 DNA2 DAPK1 ATP6V0A1 SYVN1

Column: 12920_2020_777_MOESM8_ESM.xlsx-IDC_HotNet2_SNV_input-Unnamed_490
Genes (9): POLA2 RUNDC1 MAN2A2 FCER2 SPTLC1 FN3KRP PRKG1 ELOA2 CDH23

Column: 12920_2020_777_MOESM8_ESM.xlsx-IDC_HotNet2_SNV_input-Unnamed_491
Genes (8): EHBP1L1 UBTF NCBP1 TBCD KATNAL2 SPOCK2 PCDH15 PKD1

Column: 12920_2020_777_MOESM8_ESM.xlsx-IDC_HotNet2_SNV_input-Unnamed_492
Genes (9): TRAF7 VAPA P4HA1 MUSK KPNB1 SLC39A3 FAM13C EHBP1L1 CERS4

Column: 12920_2020_777_MOESM8_ESM.xlsx-IDC_HotNet2_SNV_input-Unnamed_493
Genes (9): KIF12 IMPA2 ANK3 EHBP1L1 ZNF414 ANXA7 MED13 TBC1D24 CREB3L3

Column: 12920_2020_777_MOESM8_ESM.xlsx-IDC_HotNet2_SNV_input-Unnamed_494
Genes (9): MED13 ZNF177 VAV1 PTGS1 SIPA1 CREBBP POTEC ZNF365 MYOZ1

Column: 12920_2020_777_MOESM8_ESM.xlsx-IDC_HotNet2_SNV_input-Unnamed_495
Genes (8): ZSWIM8 PSMD12 ADCY9 SPOCK2 TSPAN16 CFL1 DNM1 CCDC178

Column: 12920_2020_777_MOESM8_ESM.xlsx-IDC_HotNet2_SNV_input-Unnamed_496
Genes (9): ZSWIM8 TSEN54 NUDT13 SLC27A4 SRL ZCCHC2 RAB3D ODAD3 EFEMP2

Column: 12920_2020_777_MOESM8_ESM.xlsx-IDC_HotNet2_SNV_input-Unnamed_497
Genes (9): UNK ZNF69 ZNF443 CATSPER1 SPOUT1 KAT6B NMRAL1 TMX3 NDST2

Column: 12920_2020_777_MOESM8_ESM.xlsx-IDC_HotNet2_SNV_input-Unnamed_498
Genes (9): SHC2 POLR3A CALR KAT6B TNPO2 FBF1 DOLPP1 MARF1 YIF1A

Column: 12920_2020_777_MOESM8_ESM.xlsx-IDC_HotNet2_SNV_input-Unnamed_499
Genes (9): HMCN2 CALR ZNF441 CD248 RPTOR GPR15LG MAST1 XYLT1 ZMIZ1

Column: 12920_2020_777_MOESM8_ESM.xlsx-IDC_HotNet2_SNV_input-Unnamed_500
Genes (9): CALR NUP214 P4HB CCP110 LIPA MAST1 GRID1 CCS RASAL3

Column: 12920_2020_777_MOESM8_ESM.xlsx-IDC_HotNet2_SNV_input-Unnamed_501
Genes (9): EARS2 PTEN KIF20B MYOM1 ZNF729 PRRC2B PC NANOS3 PRKACA

Column: 12920_2020_777_MOESM8_ESM.xlsx-IDC_HotNet2_SNV_input-Unnamed_502
Genes (8): ZNF730 TNKS2 LIPN FAM32A DRC7 HRH4 CEL RPS6KB2

Column: 12920_2020_777_MOESM8_ESM.xlsx-IDC_HotNet2_SNV_input-Unnamed_503
Genes (9): BTAF1 MYMK ZNF333 ACTA2 CNOT1 MYO9B GPI GPR152 GAREM1

Column: 12920_2020_777_MOESM8_ESM.xlsx-IDC_HotNet2_SNV_input-Unnamed_504
Genes (9): OLFM1 CYP4F22 FFAR4 KIF20B TSNAXIP1 ZNF14 ZFP14 MOCOS PITPNM1

Column: 12920_2020_777_MOESM8_ESM.xlsx-IDC_HotNet2_SNV_input-Unnamed_505
Genes (9): ZNF66 MOCOS PLIN2 HAUS8 CATSPERG SF3B3 ANKRD2 KCNT1 HECTD2

Column: 12920_2020_777_MOESM8_ESM.xlsx-IDC_HotNet2_SNV_input-Unnamed_506
Genes (9): FANCG ZNF546 TMEM250 FGF8 SETBP1 ANKRD27 PKD1L2 SLC27A1 NOC3L

Column: 12920_2020_777_MOESM8_ESM.xlsx-IDC_HotNet2_SNV_input-Unnamed_507
Genes (9): USP10 ZBTB7C CYP2B6 ZNF302 ACTR1A TBC1D12 TUBB4B CD72 FCHO1

Column: 12920_2020_777_MOESM8_ESM.xlsx-IDC_HotNet2_SNV_input-Unnamed_508
Genes (9): ZNF101 ARHGAP33 CYP2C19 LRP5 CYP17A1 CTIF GBA2 CIC FOXC2

Column: 12920_2020_777_MOESM8_ESM.xlsx-IDC_HotNet2_SNV_input-Unnamed_509
Genes (9): ARHGEF17 ACSF3 ME2 DNTT SLC7A9 SORCS3 ZNF790 TMEM145 OR13J1

Column: 12920_2020_777_MOESM8_ESM.xlsx-IDC_HotNet2_SNV_input-Unnamed_510
Genes (9): LCOR ARHGEF17 SIX5 ONECUT2 ABR GKAP1 ZNF599 NHLRC2 ZNF540

Column: 12920_2020_777_MOESM8_ESM.xlsx-IDC_HotNet2_SNV_input-Unnamed_511
Genes (9): ATRNL1 GDPD5 FAM120AOS OR1D2 CD22 ZFP36 MORN4 SERPINB4 RSPH6A

Column: 12920_2020_777_MOESM8_ESM.xlsx-IDC_HotNet2_SNV_input-Unnamed_512
Genes (9): MYO7A WDR62 FAM120A SEC31B SERPINB3 FCGBP OR1D2 LMTK3 CCDC172

Column: 12920_2020_777_MOESM8_ESM.xlsx-IDC_HotNet2_SNV_input-Unnamed_513
Genes (9): OR1A2 AP2A1 PRLHR EXOSC5 ZNF146 TMX3 ZNF169 NAALAD2 FBXW4

Column: 12920_2020_777_MOESM8_ESM.xlsx-IDC_HotNet2_SNV_input-Unnamed_514
Genes (9): CHST15 ARHGEF1 FAT3 SIPA1L3 MED25 NRAP FANCC ADNP2 PELP1

Column: 12920_2020_777_MOESM8_ESM.xlsx-IDC_HotNet2_SNV_input-Unnamed_515
Genes (9): IZUMO1R SHTN1 SPTBN4 C10orf90 SIGLECL1 MEGF8 NLRP1 PTCH1 MKNK2

Column: 12920_2020_777_MOESM8_ESM.xlsx-IDC_HotNet2_SNV_input-Unnamed_516
Genes (9): RTN2 ANKRD49 ZBTB4 ZNF226 KCNK18 FBN3 ZNF175 DOCK1 ALDOB

Column: 12920_2020_777_MOESM8_ESM.xlsx-IDC_HotNet2_SNV_input-Unnamed_517
Genes (9): EIF4A1 ABCA1 KCNK18 CLRN3 HNRNPM TRPM4 ZNF613 JRKL ZNF227

Column: 12920_2020_777_MOESM8_ESM.xlsx-IDC_HotNet2_SNV_input-Unnamed_518
Genes (9): ZNF112 DYNC2H1 LPAR1 INPP5F TSKS ZNF83 TP53 PTPRE HOOK2

Column: 12920_2020_777_MOESM8_ESM.xlsx-IDC_HotNet2_SNV_input-Unnamed_519
Genes (9): ZNF816 RDX FGFR2 MYADM MARK4 AKNA DNAH2 STK32C CC2D1A

Column: 12920_2020_777_MOESM8_ESM.xlsx-IDC_HotNet2_SNV_input-Unnamed_520
Genes (9): PPP5C DLAT LILRA3 CHD3 CFAP46 ZNF816 FRG2B CC2D1A AKNA

Column: 12920_2020_777_MOESM8_ESM.xlsx-IDC_HotNet2_SNV_input-Unnamed_521
Genes (9): AURKB EHD2 MBOAT7 RIC8A TMEM268 MUC2 PIH1D2 NLRP2 PLVAP

Column: 12920_2020_777_MOESM8_ESM.xlsx-IDC_HotNet2_SNV_input-Unnamed_522
Genes (9): MYH10 NOP53 MAP1S TNNT1 KRTAP5-1 B4GALNT4 BRINP1 U2AF2 PLET1

Column: 12920_2020_777_MOESM8_ESM.xlsx-IDC_HotNet2_SNV_input-Unnamed_523
Genes (9): NLRP5 MYH4 ZPR1 ZNF551 CNTRL MUC2 NUP98 SSBP4 HRC

Column: 12920_2020_777_MOESM8_ESM.xlsx-IDC_HotNet2_SNV_input-Unnamed_524
Genes (9): MUC5B ZNF583 ZNF551 KMT2A PIH1D1 SSBP4 OR51E2 MYH3 ADGRD2

Column: 12920_2020_777_MOESM8_ESM.xlsx-IDC_HotNet2_SNV_input-Unnamed_525
Genes (9): FASTKD5 SLC37A4 FKBP8 SHISA6 ZNF776 ADGRD2 KLK11 TRPM5 OR51G2

Column: 12920_2020_777_MOESM8_ESM.xlsx-IDC_HotNet2_SNV_input-Unnamed_526
Genes (9): KIR3DL3 ISM1 ATP13A1 CARS1 GARNL3 SLC6A4 ZNF274 SORL1 OR51A2

Column: 12920_2020_777_MOESM8_ESM.xlsx-IDC_HotNet2_SNV_input-Unnamed_527
Genes (9): OR52J3 WNT5B APBB1 KIF16B AK1 UBA2 IKZF3 ITPA KMT5C

Column: 12920_2020_777_MOESM8_ESM.xlsx-IDC_HotNet2_SNV_input-Unnamed_528
Genes (9): ZNF382 CFAP61 ADIPOR2 NLRP8 GSDMA CIZ1 OR51B5 JAG1 DNHD1

Column: 12920_2020_777_MOESM8_ESM.xlsx-IDC_HotNet2_SNV_input-Unnamed_529
Genes (9): GOLGA2 TRIM6-TRIM34 ABHD12 USP29 FOXM1 KIF16B ZNF829 STK33 JUP

Column: 12920_2020_777_MOESM8_ESM.xlsx-IDC_HotNet2_SNV_input-Unnamed_530
Genes (8): TULP3 OR52N2 CERCAM STAT5A HM13 CST8 ZNF875 SOX6

Column: 12920_2020_777_MOESM8_ESM.xlsx-IDC_HotNet2_SNV_input-Unnamed_531
Genes (9): GLE1 PIK3C2A TRIM3 NINL ASXL1 WDR87 AOC2 IFFO1 ZNF17

Column: 12920_2020_777_MOESM8_ESM.xlsx-IDC_HotNet2_SNV_input-Unnamed_532
Genes (9): ZNF772 ASXL1 SYT9 NCOA6 KCNC1 CD300LG CATSPERG CHD4 FUBP3

Column: 12920_2020_777_MOESM8_ESM.xlsx-IDC_HotNet2_SNV_input-Unnamed_533
Genes (9): PPFIBP2 C1RL PLEKHG2 KIAA1755 NCOA6 SERGEF GRN MED22 ZNF586

Column: 12920_2020_777_MOESM8_ESM.xlsx-IDC_HotNet2_SNV_input-Unnamed_534
Genes (9): PRX STKLD1 RALGAPB APOBEC1 SACK1C SVIP SIGLEC1 OR5P3 HOXB13

Column: 12920_2020_777_MOESM8_ESM.xlsx-IDC_HotNet2_SNV_input-Unnamed_535
Genes (8): CA10 DENND5A SLC12A5 BDNF ZNF705A SLC2A6 SPTBN4 CRNKL1

Column: 12920_2020_777_MOESM8_ESM.xlsx-IDC_HotNet2_SNV_input-Unnamed_536
Genes (9): CEACAM4 ITPR2 BRD3 CPNE1 PYGB KIF18A ANKFN1 TEAD1 SLC12A5

Column: 12920_2020_777_MOESM8_ESM.xlsx-IDC_HotNet2_SNV_input-Unnamed_537
Genes (9): NINL LCN9 PSG2 RCN1 EPB41L1 COPB1 FGD4 RNF43 ZNF334

Column: 12920_2020_777_MOESM8_ESM.xlsx-IDC_HotNet2_SNV_input-Unnamed_538
Genes (9): ITCH QSOX2 LRRK2 ZMYND8 PRKD2 HSF5 CD44 SPTY2D1 SAMHD1

Column: 12920_2020_777_MOESM8_ESM.xlsx-IDC_HotNet2_SNV_input-Unnamed_539
Genes (9): MRGPRX1 BICRA TMEM117 KCNH6 PTK6 NCOA6 SYT13 CTNNBL1 ALDH3B1

Column: 12920_2020_777_MOESM8_ESM.xlsx-IDC_HotNet2_SNV_input-Unnamed_540
Genes (9): IZUMO1 CEP250 CHST1 TACO1 TCIRG1 MRGPRX1 CCNT1 SERINC3 MYT1

Column: 12920_2020_777_MOESM8_ESM.xlsx-IDC_HotNet2_SNV_input-Unnamed_541
Genes (9): RPL13A RALGAPB DDX42 FGF3 SLC13A3 ADAMTS1 RCN1 KCNH3 TRIM48

Column: 12920_2020_777_MOESM8_ESM.xlsx-IDC_HotNet2_SNV_input-Unnamed_542
Genes (9): SLC39A5 OR5D16 CEP95 CPT1C SRSF6 ZFP64 KIAA1549L KRTAP20-1 SHANK2

Column: 12920_2020_777_MOESM8_ESM.xlsx-IDC_HotNet2_SNV_input-Unnamed_543
Genes (9): SCAF4 DCTN2 MED25 YWHAB PAMR1 LRRC37A3 NADSYN1 OR5J2 MAP3K7CL

Column: 12920_2020_777_MOESM8_ESM.xlsx-IDC_HotNet2_SNV_input-Unnamed_544
Genes (9): SLC16A7 NCOA5 PNKP OR5M1 GART API5 FAM3B CEP112 STARD10

Column: 12920_2020_777_MOESM8_ESM.xlsx-IDC_HotNet2_SNV_input-Unnamed_545
Genes (9): GART NUP85 ZDHHC5 FAM3B ZNF845 RELT FAABTP TTC17 NFATC2

Column: 12920_2020_777_MOESM8_ESM.xlsx-IDC_HotNet2_SNV_input-Unnamed_546
Genes (9): RTF2 CSTPP1 HNRNPUL2 SON WNT11 TBC1D15 DNAH17 ZNF845 TRAPPC10

Column: 12920_2020_777_MOESM8_ESM.xlsx-IDC_HotNet2_SNV_input-Unnamed_547
Genes (9): E2F7 GAB2 TTC3 CBX8 SPI1 HNRNPUL2 DIP2A ZNF765 LAMA5

Column: 12920_2020_777_MOESM8_ESM.xlsx-IDC_HotNet2_SNV_input-Unnamed_548
Genes (9): MEN1 PSMC3 LMTK1 GID8 LENG1 ADA2 UBASH3A PTPRQ TENM4

Column: 12920_2020_777_MOESM8_ESM.xlsx-IDC_HotNet2_SNV_input-Unnamed_549
Genes (8): CRYBB3 MBOAT7 FGD6 GPR83 DONSON KBTBD4 CEP131 UBASH3A

Column: 12920_2020_777_MOESM8_ESM.xlsx-IDC_HotNet2_SNV_input-Unnamed_550
Genes (9): ZHX2 OR4A15 AMOTL1 TRAPPC10 UTP20 ZNRF3 ITSN1 ENOSF1 GP6

Column: 12920_2020_777_MOESM8_ESM.xlsx-IDC_HotNet2_SNV_input-Unnamed_551
Genes (9): EPB41L3 DLAT POLR3B OR8H2 PES1 ZSCAN5A ZHX2 DOP1B CFAP410

Column: 12920_2020_777_MOESM8_ESM.xlsx-IDC_HotNet2_SNV_input-Unnamed_552
Genes (9): PES1 HMGN1 ZFP28 PCSK7 KCTD10 FAM91A1 OR8H1 PCNT TWSG1

Column: 12920_2020_777_MOESM8_ESM.xlsx-IDC_HotNet2_SNV_input-Unnamed_553
Genes (9): APCDD1 DSCAML1 ZNF135 TYW2 MX1 APOL1 OR8K1 BRAP CLTCL1

Column: 12920_2020_777_MOESM8_ESM.xlsx-IDC_HotNet2_SNV_input-Unnamed_554
Genes (9): TNRC6B ANGPT4 RASAL1 PIEZO2 ARVCF TMPRSS2 WASHC5 TMEM25 BTBD18

Column: 12920_2020_777_MOESM8_ESM.xlsx-IDC_HotNet2_SNV_input-Unnamed_555
Genes (9): IMPA2 EP300 PHF20L1 BCL9L VSIG10 ZDHHC8 PGA5 KRTAP10-5 DNAAF9

Column: 12920_2020_777_MOESM8_ESM.xlsx-IDC_HotNet2_SNV_input-Unnamed_556
Genes (9): KRTAP10-5 MLEC TG SNU13 DDB1 CEP192 SLC37A4 PI4KA TRMT6

Column: 12920_2020_777_MOESM8_ESM.xlsx-IDC_HotNet2_SNV_input-Unnamed_557
Genes (9): ORAI1 JAG1 SGSM1 SREBF2 INCENP COL22A1 MCM3AP CABLES1 ABCG4

Column: 12920_2020_777_MOESM8_ESM.xlsx-IDC_HotNet2_SNV_input-Unnamed_558
Genes (8): LAMA3 TAF1L MICAL3 MYO18B CFAP251 RIC1 GRAMD4 NHERF4

Column: 12920_2020_777_MOESM8_ESM.xlsx-IDC_HotNet2_SNV_input-Unnamed_559
Genes (9): NECTIN1 ZBED4 NEFH KIF24 MN1 ZCCHC8 FHOD3 CRNKL1 ERMP1

Column: 12920_2020_777_MOESM8_ESM.xlsx-IDC_HotNet2_SNV_input-Unnamed_560
Genes (9): UQCR10 PITPNM2 RALGAPA2 THOC5 WWC3 ARHGEF12 FAM219A TYRP1 MYO5B

Column: 12920_2020_777_MOESM8_ESM.xlsx-IDC_HotNet2_SNV_input-Unnamed_561
Genes (9): SPATA31F1 GRIK4 CCDC68 APOBEC3B TEK WWC3 SYN3 GTF2H3 PYGB

Column: 12920_2020_777_MOESM8_ESM.xlsx-IDC_HotNet2_SNV_input-Unnamed_562
Genes (9): MID1 GINS1 LMAN1 MRTFA CACNA2D4 TRIOBP TAF1L SPATA31G1 SCARB1

Column: 12920_2020_777_MOESM8_ESM.xlsx-IDC_HotNet2_SNV_input-Unnamed_563
Genes (9): CRYL1 RNF38 REPS2 MTCL2 ITFG2 MCAT TAF1L SCUBE1 CBLN2

Column: 12920_2020_777_MOESM8_ESM.xlsx-IDC_HotNet2_SNV_input-Unnamed_564
Genes (9): DNAJA1 TRMU PDS5B TSPAN9 SRC CELSR1 SALL3 CFAP95 ACOT9

Column: 12920_2020_777_MOESM8_ESM.xlsx-IDC_HotNet2_SNV_input-Unnamed_565
Genes (9): ALDH1A1 ABCA7 NOP2 KIAA1755 NOL6 PIM3 MAGEB3 SOHLH2 CELSR1

Column: 12920_2020_777_MOESM8_ESM.xlsx-IDC_HotNet2_SNV_input-Unnamed_566
Genes (9): HDAC10 VCP KBTBD6 ZNF560 DDX3X CHD6 PRUNE2 TUBGCP6 PTMS

Column: 12920_2020_777_MOESM8_ESM.xlsx-IDC_HotNet2_SNV_input-Unnamed_567
Genes (9): USP5 NPR2 VPS13A ZNF846 MXRA5 SLC25A6 KBTBD7 KCND1 PTPRT

Column: 12920_2020_777_MOESM8_ESM.xlsx-IDC_HotNet2_SNV_input-Unnamed_568
Genes (9): CACNA1A VWA8 SPAG8 SEMA4D MAGED1 SPSB2 VCX SYS1 STS

Column: 12920_2020_777_MOESM8_ESM.xlsx-IDC_HotNet2_SNV_input-Unnamed_569
Genes (8): CSE1L MED4 LAS1L ATN1 FAM9A FAM120A SMC5 DNAJB1

Column: 12920_2020_777_MOESM8_ESM.xlsx-IDC_HotNet2_SNV_input-Unnamed_570
Genes (9): MED4 OFD1 OR10H1 RBP5 MID1 GRIN3A PGK1 ZNFX1 FRMD3

Column: 12920_2020_777_MOESM8_ESM.xlsx-IDC_HotNet2_SNV_input-Unnamed_571
Genes (9): SLC5A5 HNRNPK CD163L1 INTS6 REPS2 ATP9A ABCA1 CYSLTR1 MBTPS2

Column: 12920_2020_777_MOESM8_ESM.xlsx-IDC_HotNet2_SNV_input-Unnamed_572
Genes (9): PCDH20 POLA1 PIK3R2 HDX FOXJ2 SLC44A1 PTCHD1 S1PR3 CASS4

Column: 12920_2020_777_MOESM8_ESM.xlsx-IDC_HotNet2_SNV_input-Unnamed_573
Genes (9): RBM26 ZNF208 MAGEB3 RIMKLB WDR31 FAM217B DIAPH2 MAGEB6 PTCH1

Column: 12920_2020_777_MOESM8_ESM.xlsx-IDC_HotNet2_SNV_input-Unnamed_574
Genes (9): ERCC6L2 LRTM3 CDH4 TMEM35A USP9X ASTN2 GRIN2B ZNF157 TSHZ3

Column: 12920_2020_777_MOESM8_ESM.xlsx-IDC_HotNet2_SNV_input-Unnamed_575
Genes (9): ABHD13 CCDC180 ATF7IP DDX3X TAF4 ITIH6 ADGRD2 TRPC5 TSHZ3

Column: 12920_2020_777_MOESM8_ESM.xlsx-IDC_HotNet2_SNV_input-Unnamed_576
Genes (9): CASK AR CCDC180 MAPKAP1 DDX11 GRIK1 RNASE6 ZNF599 SLC6A14

Column: 12920_2020_777_MOESM8_ESM.xlsx-IDC_HotNet2_SNV_input-Unnamed_577
Genes (9): MAPKAP1 PJA1 KRTAP13-3 RIPK3 SLC38A2 ANP32B TENM1 KDM6A ZNF793

Column: 12920_2020_777_MOESM8_ESM.xlsx-IDC_HotNet2_SNV_input-Unnamed_578
Genes (9): TMEM50B WDR87 USP20 ATRX EAPP ELK1 TENM1 NANS SENP1

Column: 12920_2020_777_MOESM8_ESM.xlsx-IDC_HotNet2_SNV_input-Unnamed_579
Genes (9): PFKM RALGAPA1 AMER1 CLIC6 FIBCD1 MSANTD3 PGK1 WDR87 SASH3

Column: 12920_2020_777_MOESM8_ESM.xlsx-IDC_HotNet2_SNV_input-Unnamed_580
Genes (8): TEX11 MAGEA9B GRIN3A PLPP7 SUPT5H PFKM BRWD3 UMODL1

Column: 12920_2020_777_MOESM8_ESM.xlsx-IDC_HotNet2_SNV_input-Unnamed_581
Genes (9): SMC2 CACNB3 LRR1 GPRASP2 POMT1 MED12 ZNF780A MAMLD1 MICAL3

Column: 12920_2020_777_MOESM8_ESM.xlsx-IDC_HotNet2_SNV_input-Unnamed_582
Genes (9): LZTR1 NID2 NLGN3 NAA10 NRK SHOC1 SLC4A8 SPTBN4 WDR5

Column: 12920_2020_777_MOESM8_ESM.xlsx-IDC_HotNet2_SNV_input-Unnamed_583
Genes (8): PCDH11X RADX ACVR1B COL5A1 DMAC2 DAAM1 FKBP15 SGSM1

Column: 12920_2020_777_MOESM8_ESM.xlsx-IDC_HotNet2_SNV_input-Unnamed_584
Genes (8): COL27A1 TBC1D8B ARHGEF1 KRT83 TTC28 TAF7L SYNE2 MRPS2

Column: 12920_2020_777_MOESM8_ESM.xlsx-IDC_HotNet2_SNV_input-Unnamed_585
Genes (8): MEGF8 TNFSF8 ACTN1 KRT4 IRS4 CHEK2 KCNT1 MID2

Column: 12920_2020_777_MOESM8_ESM.xlsx-IDC_HotNet2_SNV_input-Unnamed_586
Genes (8): CSAD ACTN1 SLC6A14 PSG2 SEC14L3 CAPN6 TNC CAMSAP1

Column: 12920_2020_777_MOESM8_ESM.xlsx-IDC_HotNet2_SNV_input-Unnamed_587
Genes (8): BRINP1 DCAF12L1 CYP2D6 SNAPC4 ITGB7 PLEKHD1 TRPC5 RELB

Column: 12920_2020_777_MOESM8_ESM.xlsx-IDC_HotNet2_SNV_input-Unnamed_588
Genes (8): KIAA0930 ADGRG4 SNAPC4 ADAM21 SNRPD2 AMHR2 WDR44 PHF19

Column: 12920_2020_777_MOESM8_ESM.xlsx-IDC_HotNet2_SNV_input-Unnamed_589
Genes (8): MLH3 RBMX ARHGAP6 PTGDS PTGS1 HOXC8 CT47B1 ZNF114

Column: 12920_2020_777_MOESM8_ESM.xlsx-IDC_HotNet2_SNV_input-Unnamed_590
Genes (8): OR5C1 GPR84 FAM47A HMGB3 GRIA3 SAMD15 CACNA1B IZUMO1

Column: 12920_2020_777_MOESM8_ESM.xlsx-IDC_HotNet2_SNV_input-Unnamed_591
Genes (8): SMARCA1 CFAP47 ZBTB6 EML5 GPR84 NAPSA GANAB GABRA3

Column: 12920_2020_777_MOESM8_ESM.xlsx-IDC_HotNet2_SNV_input-Unnamed_592
Genes (8): ZNF385A RPL35 BCORL1 BTBD7 SIGLEC8 FLNA KDM5C LGALS12

Column: 12920_2020_777_MOESM8_ESM.xlsx-IDC_HotNet2_SNV_input-Unnamed_593
Genes (7): NCKAP1L PRDX5 UNC79 SCAI CEACAM18 HEPH OR13H1

Column: 12920_2020_777_MOESM8_ESM.xlsx-IDC_HotNet2_SNV_input-Unnamed_594
Genes (7): TMT1B ZNF613 P2RY4 MBNL3 YY1 HSPA5 NRXN2

Column: 12920_2020_777_MOESM8_ESM.xlsx-IDC_HotNet2_SNV_input-Unnamed_595
Genes (7): ARMCX6 LILRA4 ZBTB43 ZNF75D SF1 ORMDL2 RTL1

Column: 12920_2020_777_MOESM8_ESM.xlsx-IDC_HotNet2_SNV_input-Unnamed_596
Genes (7): IL1RAPL2 INTS6L TNNI3 DGKA ZNF79 RTL1 EHD1

Column: 12920_2020_777_MOESM8_ESM.xlsx-IDC_HotNet2_SNV_input-Unnamed_597
Genes (7): SSC5D RPL12 TBC1D8B DYNC1H1 SMARCC2 EHBP1L1 SAGE1

Column: 12920_2020_777_MOESM8_ESM.xlsx-IDC_HotNet2_SNV_input-Unnamed_598
Genes (7): PAN2 AFF2 SETX DYNC1H1 LRCH2 EHBP1L1 DEFB126

Column: 12920_2020_777_MOESM8_ESM.xlsx-IDC_HotNet2_SNV_input-Unnamed_599
Genes (7): MYMK LUZP4 TNFAIP2 MAGEA11 TMC2 RBMS2 MAP3K11

Column: 12920_2020_777_MOESM8_ESM.xlsx-IDC_HotNet2_SNV_input-Unnamed_600
Genes (7): PCNX3 MAGEA8 AHNAK2 PLCB1 NACA VAV2 UPF3B

Column: 12920_2020_777_MOESM8_ESM.xlsx-IDC_HotNet2_SNV_input-Unnamed_601
Genes (7): OTUD7A COL5A1 L1CAM PAK5 SPTBN2 GABRA3 NACA

Column: 12920_2020_777_MOESM8_ESM.xlsx-IDC_HotNet2_SNV_input-Unnamed_602
Genes (7): LRP1 ENTR1 GOLGA8A PNMA3 FUNDC2 PC SNAP25

Column: 12920_2020_777_MOESM8_ESM.xlsx-IDC_HotNet2_SNV_input-Unnamed_603
Genes (6): SEC16A ZNF275 SSH3 FSIP1 OTOR R3HDM2

Column: 12920_2020_777_MOESM8_ESM.xlsx-IDC_HotNet2_SNV_input-Unnamed_604
Genes (5): CORO1B BFSP1 INHBE TYRO3 BCAP31

Column: 12920_2020_777_MOESM8_ESM.xlsx-IDC_HotNet2_SNV_input-Unnamed_605
Genes (5): G6PD PYGB CDK2AP2 TM7SF2 TMEM87A

Column: 12920_2020_777_MOESM8_ESM.xlsx-IDC_HotNet2_SNV_input-Unnamed_606
Genes (6): DCTN2 KMT5B ASXL1 RELA CLIC2 ZNF106

Column: 12920_2020_777_MOESM8_ESM.xlsx-IDC_HotNet2_SNV_input-Unnamed_608
Genes (5): RALY KDM2A CYP27B1 TCF12 SHANK2

Column: 12920_2020_777_MOESM8_ESM.xlsx-IDC_HotNet2_SNV_input-Unnamed_609
Genes (5): EDEM2 PHLDA1 LRP5 KRTAP5-9 CGNL1

Column: 12920_2020_777_MOESM8_ESM.xlsx-IDC_HotNet2_SNV_input-Unnamed_610
Genes (5): ARAP1 MYF5 DHX35 MINDY2 FOLR3

Column: 12920_2020_777_MOESM8_ESM.xlsx-IDC_HotNet2_SNV_input-Unnamed_611
Genes (5): INPPL1 VPS13C C2CD3 CCER1 WFDC5

Column: 12920_2020_777_MOESM8_ESM.xlsx-IDC_HotNet2_SNV_input-Unnamed_612
Genes (5): INPPL1 LRRC32 TLN2 CRY1 ZSWIM3

Column: 12920_2020_777_MOESM8_ESM.xlsx-IDC_HotNet2_SNV_input-Unnamed_613
Genes (5): DDX27 SH2B3 ATG16L2 USP35 TLN2

Column: 12920_2020_777_MOESM8_ESM.xlsx-IDC_HotNet2_SNV_input-Unnamed_614
Genes (5): HECTD4 DAPK2 ADNP EMSY TENM4

Column: 12920_2020_777_MOESM8_ESM.xlsx-IDC_HotNet2_SNV_input-Unnamed_615
Genes (5): INTS4 ATP9A PDCD7 SYTL2 HECTD4

Column: 12920_2020_777_MOESM8_ESM.xlsx-IDC_HotNet2_SNV_input-Unnamed_616
Genes (5): TFAP2C OAS3 USP35 IGDCC4 FAT3

Column: 12920_2020_777_MOESM8_ESM.xlsx-IDC_HotNet2_SNV_input-Unnamed_617
Genes (5): PCF11 DIS3L NPEPL1 CEP295 CFAP73

Column: 12920_2020_777_MOESM8_ESM.xlsx-IDC_HotNet2_SNV_input-Unnamed_618
Genes (5): CFAP73 DEUP1 MAP2K1 SLC17A9 MAML2

Column: 12920_2020_777_MOESM8_ESM.xlsx-IDC_HotNet2_SNV_input-Unnamed_619
Genes (5): MYO9A ALKBH8 CCDC82 DRC10 CHRNA4

Column: 12920_2020_777_MOESM8_ESM.xlsx-IDC_HotNet2_SNV_input-Unnamed_620
Genes (5): CHRNA4 ATM SDSL TRPC6 MYO9A

Column: 12920_2020_777_MOESM8_ESM.xlsx-IDC_HotNet2_SNV_input-Unnamed_621
Genes (5): IDH3A TMPRSS15 DLAT RBM19 C11orf71

Column: 12920_2020_777_MOESM8_ESM.xlsx-IDC_HotNet2_SNV_input-Unnamed_622
Genes (5): MED13L ITSN1 APOA1 CD3D DNAJA4

Column: 12920_2020_777_MOESM8_ESM.xlsx-IDC_HotNet2_SNV_input-Unnamed_623
Genes (5): TAGLN BRWD1 HYOU1 DNAJA4 CIT

Column: 12920_2020_777_MOESM8_ESM.xlsx-IDC_HotNet2_SNV_input-Unnamed_624
Genes (5): RAB35 VPS11 PSMA4 RNF214 UMODL1

Column: 12920_2020_777_MOESM8_ESM.xlsx-IDC_HotNet2_SNV_input-Unnamed_625
Genes (5): BCL2A1 SLC37A1 NECTIN1 ATP5MG MSI1

Column: 12920_2020_777_MOESM8_ESM.xlsx-IDC_HotNet2_SNV_input-Unnamed_626
Genes (5): ACADS OR10G8 TRPM2 VPS11 BNC1

Column: 12920_2020_777_MOESM8_ESM.xlsx-IDC_HotNet2_SNV_input-Unnamed_627
Genes (5): MORN3 RPUSD4 BNC1 COL18A1 SORL1

Column: 12920_2020_777_MOESM8_ESM.xlsx-IDC_HotNet2_SNV_input-Unnamed_628
Genes (5): B4GALNT3 PCBP3 HSPA8 HPD SEC11A

Column: 12920_2020_777_MOESM8_ESM.xlsx-IDC_HotNet2_SNV_input-Unnamed_629
Genes (5): CCND2 SLC37A2 CLIP1 ABHD2 MCM3AP

Column: 12920_2020_777_MOESM8_ESM.xlsx-IDC_HotNet2_SNV_input-Unnamed_630
Genes (5): TIGAR S100B POLG NCOR2 SLC37A2

Column: 12920_2020_777_MOESM8_ESM.xlsx-IDC_HotNet2_SNV_input-Unnamed_631
Genes (5): NR2F2 SRPRA FGF23 CECR2 EP400

Column: 12920_2020_777_MOESM8_ESM.xlsx-IDC_HotNet2_SNV_input-Unnamed_632
Genes (5): EP400 SYNM HIRA C1R FOXRED1

Column: 12920_2020_777_MOESM8_ESM.xlsx-IDC_HotNet2_SNV_input-Unnamed_633
Genes (5): AIFM3 LRRK1 PRDM10 POLE C1R

Column: 12920_2020_777_MOESM8_ESM.xlsx-IDC_HotNet2_SNV_input-Unnamed_634
Genes (5): ADAMTS15 CLEC7A IGLL5 TUBA3C CHSY1

Column: 12920_2020_777_MOESM8_ESM.xlsx-IDC_HotNet2_SNV_input-Unnamed_635
Genes (5): LATS2 WNK1 ASCC2 TAS2R19 CHTF18

Column: 12920_2020_777_MOESM8_ESM.xlsx-IDC_HotNet2_SNV_input-Unnamed_636
Genes (5): WNK1 DEPDC5 TAS2R31 NDUFB10 PROSER1

Column: 12920_2020_777_MOESM8_ESM.xlsx-IDC_HotNet2_SNV_input-Unnamed_637
Genes (5): ERC1 GPR19 RTCB ABCA3 TSC22D1

Column: 12920_2020_777_MOESM8_ESM.xlsx-IDC_HotNet2_SNV_input-Unnamed_638
Genes (5): CACNA1C ERICH6B SRRM2 APOL1 GPRC5D

Column: 12920_2020_777_MOESM8_ESM.xlsx-IDC_HotNet2_SNV_input-Unnamed_639
Genes (5): LRCH1 CRACR2A EIF3D ATF7IP PKMYT1

Column: 12920_2020_777_MOESM8_ESM.xlsx-IDC_HotNet2_SNV_input-Unnamed_640
Genes (5): GGA1 RCBTB1 GUCY2C CREBBP FGF6

Column: 12920_2020_777_MOESM8_ESM.xlsx-IDC_HotNet2_SNV_input-Unnamed_641
Genes (5): SCEL GALNT8 PLCZ1 MGRN1 GGA1

Column: 12920_2020_777_MOESM8_ESM.xlsx-IDC_HotNet2_SNV_input-Unnamed_642
Genes (5): ATF4 ABCC4 GLYR1 SLCO1A2 KCNA5

Column: 12920_2020_777_MOESM8_ESM.xlsx-IDC_HotNet2_SNV_input-Unnamed_643
Genes (5): SCNN1A COL4A1 INTS13 TEKT5 SGSM3

Column: 12920_2020_777_MOESM8_ESM.xlsx-IDC_HotNet2_SNV_input-Unnamed_644
Genes (5): FAR2 CIITA CD4 GRAMD4 ARHGEF7

Column: 12920_2020_777_MOESM8_ESM.xlsx-IDC_HotNet2_SNV_input-Unnamed_646
Genes (5): TEP1 C1R LRRK2 SMG1 TUBGCP6

Column: 12920_2020_777_MOESM8_ESM.xlsx-IDC_HotNet2_SNV_input-Unnamed_647
Genes (5): CHD8 ASMTL CD163L1 ZCRB1 SCNN1B

Column: 12920_2020_777_MOESM8_ESM.xlsx-IDC_HotNet2_SNV_input-Unnamed_648
Genes (5): KMT2D EMC9 PRB3 MOSPD2 CHP2

Column: 12920_2020_777_MOESM8_ESM.xlsx-IDC_HotNet2_SNV_input-Unnamed_649
Genes (5): RBBP6 ADCY4 KMT2D ETV6 RPS6KA3

Column: 12920_2020_777_MOESM8_ESM.xlsx-IDC_HotNet2_SNV_input-Unnamed_650
Genes (5): FMNL3 POLA1 KATNIP NFATC4 ETV6

Column: 12920_2020_777_MOESM8_ESM.xlsx-IDC_HotNet2_SNV_input-Unnamed_651
Genes (5): NID2 KRT83 MAGEB4 ETV6 XPO6

Column: 12920_2020_777_MOESM8_ESM.xlsx-IDC_HotNet2_SNV_input-Unnamed_652
Genes (5): BHLHE41 LANCL3 TMEM260 KRT8 RABEP2

Column: 12920_2020_777_MOESM8_ESM.xlsx-IDC_HotNet2_SNV_input-Unnamed_653
Genes (5): ARMH4 ITPR2 TLCD3B UXT CSAD

Column: 12920_2020_777_MOESM8_ESM.xlsx-IDC_HotNet2_SNV_input-Unnamed_655
Genes (5): ACTN1 GAGE12J NFE2 SEPHS2 SLC38A1

Column: 12920_2020_777_MOESM8_ESM.xlsx-IDC_HotNet2_SNV_input-Unnamed_656
Genes (5): SLC38A4 GPR84 SUSD6 AKAP4 ITGAL

Column: 12920_2020_777_MOESM8_ESM.xlsx-IDC_HotNet2_SNV_input-Unnamed_657
Genes (5): SMC1A MAP3K9 HSD3B7 PFKM MIP

Column: 12920_2020_777_MOESM8_ESM.xlsx-IDC_HotNet2_SNV_input-Unnamed_658
Genes (5): NETO2 HUWE1 ACOT1 KMT2D LRP1

Column: 12920_2020_777_MOESM8_ESM.xlsx-IDC_HotNet2_SNV_input-Unnamed_659
Genes (5): ITIH6 ABCC11 KMT2D ACOT2 OS9

Column: 12920_2020_777_MOESM8_ESM.xlsx-IDC_HotNet2_SNV_input-Unnamed_660
Genes (5): XPOT LTBP2 P2RY10 RPGRIP1L KCNH3

Column: 12920_2020_777_MOESM8_ESM.xlsx-IDC_HotNet2_SNV_input-Unnamed_661
Genes (5): CSRNP2 LPCAT2 YLPM1 GRIP1 TENT5D

Column: 12920_2020_777_MOESM8_ESM.xlsx-IDC_HotNet2_SNV_input-Unnamed_662
Genes (5): SLC6A2 DYRK2 SLC4A8 CHM FLVCR2

Column: 12920_2020_777_MOESM8_ESM.xlsx-IDC_HotNet2_SNV_input-Unnamed_663
Genes (5): PCDH11X MDM2 KRT75 NLRC5 TMED8

Column: 12920_2020_777_MOESM8_ESM.xlsx-IDC_HotNet2_SNV_input-Unnamed_664
Genes (5): RAB3IP NOX1 KIFC3 CCDC88C MAP3K12

Column: 12920_2020_777_MOESM8_ESM.xlsx-IDC_HotNet2_SNV_input-Unnamed_665
Genes (5): UNC79 OR6C75 RANBP10 GPRASP3 PTPRR

Column: 12920_2020_777_MOESM8_ESM.xlsx-IDC_HotNet2_SNV_input-Unnamed_666
Genes (5): RANBP10 DYNC1H1 OR6C76 ZFC3H1 RAB40AL

Column: 12920_2020_777_MOESM8_ESM.xlsx-IDC_HotNet2_SNV_input-Unnamed_667
Genes (5): PPP1R12A DYNC1H1 RNF128 DPEP3 RDH5

Column: 12920_2020_777_MOESM8_ESM.xlsx-IDC_HotNet2_SNV_input-Unnamed_668
Genes (5): OTOGL COL4A5 MOK PMFBP1 ERBB3

Column: 12920_2020_777_MOESM8_ESM.xlsx-IDC_HotNet2_SNV_input-Unnamed_669
Genes (5): STAG2 AHNAK2 MYO1A ZNF469 SLC6A15

Column: 12920_2020_777_MOESM8_ESM.xlsx-IDC_HotNet2_SNV_input-Unnamed_670
Genes (5): LRRIQ1 LRP1 USP26 ZFPM1 AHNAK2

Column: 12920_2020_777_MOESM8_ESM.xlsx-IDC_HotNet2_SNV_input-Unnamed_674
Genes (5): GABRA5 ALOX15 EOLA2 ATP2B1 RFX4

Column: 12920_2020_777_MOESM8_ESM.xlsx-IDC_HotNet2_SNV_input-Unnamed_675
Genes (5): PELP1 PNMA3 MTERF2 HERC2 TMCC3

Column: 12920_2020_777_MOESM8_ESM.xlsx-IDC_HotNet2_SNV_input-Unnamed_676
Genes (5): CMKLR1 NLGN2 FAN1 FLNA ACTR6

Column: 12920_2020_777_MOESM8_ESM.xlsx-IDC_HotNet2_SNV_input-Unnamed_677
Genes (5): TDG SLC10A3 FICD TMCO5A ZBTB4
